Paper: PMC12392725
Gene lists read by software from the paper's tables and supplementary files (Rummagene). Names were converted to human gene symbols, whatever the organism studied; row order is not kept.

Column: es5c01639_si_001.pdf-0-ID_UBB
Genes (11): RPS15 RPS16 RPS17 RPS18 RPS19 RPS20 RPS21 RPS23 RPS24 RPS25 RPS26
